Paper: PMC5633397
Source: Rummagene, which extracts columns of genes from supplementary tables. Genes are given as human symbols even where the study used another organism, and not in the table's order.

Column: 3491.nxml--Unnamed_0
Caption: mean numeric CI were observed among the identified subpopulations to all P. graminis cultures (**Table 3**)  Number of accessions, mean, minimum, and maximum of seedling coefficient of infection means observed in each subpopulation (SP) of the WBDC to P. graminis f. sp. tritici pathotypes TTKSK, QCCJB, MCCFC, HKHJC and P. graminis f. sp. secalis culture 92-MN-90SPSP1SP2SP3SP4SP5SP6SP7SPN
Genes (9): SP1, SP2, SP3, SP4, SP5, SP6, SP7, SPN, TFF2

Column: 3491TableS1.xlsx-Sheet1-Unnamed_1
Caption: Click here for additional data file
Genes (8): SP1, SP2, SP3, SP4, SP5, SP6, SP7, SPN
